Paper: PMC4064450
Source: Rummagene, which extracts columns of genes from supplementary tables. Genes are given as human symbols even where the study used another organism, and not in the table's order.

Column: v1.xml-Table_1-RBP
Genes (5): IGF2BP2, FUBP3, XRN2, MATR3, CELF1
